Paper: PMC9036720
Gene lists read by software from the paper's tables and supplementary files (Rummagene). Names were converted to human gene symbols, whatever the organism studied; row order is not kept.

Column: 40364_2022_361_MOESM1_ESM.docx-4-Gene_names
Caption: The human HCC cell lines HuH7, PLC/PRF/5, MHCC97H, Hep3B, and HepG**2**  Additional file 1
Genes (95): RTCB, YWHAH, SFPQ, ILF2, MAT2A, DDX17, RPL8, SNRPD3, CNBP, SF1, LARP1, UBAP2L, TDRD3, AKAP8L, CPSF1, SSR3, XRCC6, LENG1, XRCC5, NUCLEOLIN, YWHAZ, G3BP2, PGAM5, ALYREF, ILF3, FAM120A, RPL13A, FUS, SLC25A3, ANLN, DDX1, YBX1, UPF1, ATXN2L, SPATS2, FXR2, RPS29, DDX54, SRSF7, TCF20, HNRNPA0, RPL27, LARP4B, NONO, ADAR, YTHDF1, YWHAQ, SYNCRIP, ZNF326, IGF2BP1, RBM14, HABP4, PABPN1, MOV10, CAPRIN1, STAU1, SRSF1, AIFM1, H1-4, TPR, YWHAG, KSR2, NFX1, ZNF609, NUFIP2, ELAVL1, FMR1, MAP2K1, SLC25A13, LASP1, MYL6, PURB, OTUD4, RPL7, CHTOP, ZNF638, DHX30, SPTBN1, MYH9, RTRAF, HSPD1, TSLIG3B, ERH, YTHDF2, IGF2BP3, TSLIG3A, SRRM1, SRSF9, DHX9, CLTC, RRBP1, ATXN2, CENPE, PKP2, TAF15
